Source: Rummagene, which extracts columns of genes from supplementary tables. Genes are given as human symbols even where the study used another organism, and not in the table's order.

Genes (18): CCL11, CCL13, CCL3, CCL4, CCL7, CCL8, CD79B, CSF2, IL10, IL13, IL17C, IL4, IL6, MMP12, OSM, RNASE3, TNFRSF4, TNFSF14
Column: v1.xml-TABLE_III-Protein

Paper: PMC13606457
